Source: Rummagene, which extracts columns of genes from supplementary tables. Genes are given as human symbols even where the study used another organism, and not in the table's order.

Genes (36): CD69, CEACAM8, IL7R, KIT, CD86, CD28, CD274, LAMP1, HAVCR2, CD14, PDCD1, SELL, CD80, NCAM1, CD5, CCR7, CD4, SDC1, CTLA4, ITGAE, CCR6, TNFRSF8, CD8A, CCR4, ENTPD1, IL3RA, LAG3, CD2, CD44, PECAM1, CD19, CD24, CXCR3, PTPRC, TNFRSF4, CD70
Column: elife-61973-supp1.docx-0-Marker
Caption: antibody, epitope abundance or following vendor recommendations (concentration range between 0.05 and 10 µg/mL; **Supplementary file 1**)  Antibody panel and concentrations. Table of the 52 antibodies included in the panel.Also contains individual clones and concentrations used for the different conditions included in the study

Genes (12): TNFRSF4, LAMP1, CCR6, CD80, CD86, CCR7, IL7R, CXCR3, CTLA4, DPP4, PECAM1, CCR4
Column: elife-61973-supp1.docx-0-Alias

Paper: PMC8051954
